Paper: PMC8624427
Gene lists read by software from the paper's tables and supplementary files (Rummagene). Names were converted to human gene symbols, whatever the organism studied; row order is not kept.

Column: genes-12-01772.nxml--Fragment
Caption: conserved regions and used to amplify the remaining mitogenome sequence in several PCR reactions (**Table 1**)  Primers used to amplify and sequence the mitochondrial genome of P. sinensisF1F2F3F4F5F6F7F8F9F10F11F12F13F14
Genes (10): F2, ATP5PF, F5, F12, F7, F11, F3, F9, F10, F8
